Gene lists read by software from the paper's tables and supplementary files (Rummagene). Names were converted to human gene symbols, whatever the organism studied; row order is not kept.

Genes (6): ESR1 BCL2 MMP9 PTGS2 TNF CASP3
Column: v1.xml-Table_5-Targets

Paper: PMC13750017
